Paper: PMC6826198
Gene lists read by software from the paper's tables and supplementary files (Rummagene). Names were converted to human gene symbols, whatever the organism studied; row order is not kept.

Column: ott-12-8915.nxml--Primer_Name
Caption: designed and synthesized the forward and reverse primers. The primer sequences are described in **Table 1**  The Sequence Of Primer In RT-qPCREFEMP2CDH1CDH2VIMSNAILSLUGTWISTACTB
Genes (8): ACTB, CDH1, CDH2, EFEMP2, SNAI1, SNAI2, TWIST1, VIM
